Paper: PMC11534140
Gene lists read by software from the paper's tables and supplementary files (Rummagene). Names were converted to human gene symbols, whatever the organism studied; row order is not kept.

Column: keae110.nxml-Table_3-Biomarker
Genes (8): IL6 SFTPD MMP3 MMP7 MUC1 CXCL12 SELE PF4

Column: keae110.nxml-Table_4-Biomarker
Genes (10): SELE TIMP1 PF4 CXCL13 SFTPD CXCL12 MUC1 IL6 MMP7 MMP3

Column: keae110_supplementary_data.docx-1-Biomarker
Genes (14): SFTPD PF4 MUC1 EDN1 TIMP1 CXCL12 MMP3 CCL2 IL6 CXCL13 CXCL10 MMP12 MMP7 CCL18
